Source: Rummagene, which extracts columns of genes from supplementary tables. Genes are given as human symbols even where the study used another organism, and not in the table's order.

Genes (85): SAR1A, TSC22D1, AKR1C2, AOX1, MYO1D, DDX11, ITGA1, GPC3, AQP1, EDN1, UBE3C, ZBTB16, SLC16A12, TOP1MT, KCNA5, LIFR, CHEK1, FAM89A, DMKN, PRDM14, ZNF385B, AKR1C1, PDZD2, CSN2, RASD1, LYVE1, TMEM89, GNG11, FOS, PNMA6A, STAT6, RASL10B, CA12, SYNE2, SGK2, CITED2, EGFL7, GLP2R, HLA-E, RHOQ, DNLZ, ERV3-1, DLGAP1, RASA3, ABCC9, PRXL2A, PPP1R3G, CCL13, IRX6, LRP1B, CHD1, RSPO3, MTURN, TTC5, KCNJ8, PNPLA2, FOXN3, CYP46A1, GALNT16, PPME1, ALDH1A1, RNASEH2C, TF, MAF, SASH1, TRAPPC10, PALM, RNF157, GSTP1, USP53, SH3BGRL2, NARF, KLHL30, AP1G2, ANKRD40, CACNA2D1, DHX36, XG, PRELP, DNAJC22, PLAAT5, ATOH8, SH3KBP1, STAB2, VIM
Column: 41598_2018_29604_MOESM3_ESM.xlsx-Supplementary_Figure-Unnamed_8
Caption: Dataset2

Genes (25): FGFBP2, HMGB1, MPRIP, ITGA7, DLC1, ARHGAP25, DMGDH, INSR, HERC3, F13A1, PPARG, CA4, COL4A1, PLPP7, NSF, RDH5, SPRR2F, CFLAR, RTL1, TIGD2, GYG2, RHBDL2, PID1, CAV1, PPP1R14A
Column: 41598_2018_29604_MOESM3_ESM.xlsx-Supplementary_Figure-Unnamed_9
Caption: Dataset2

Genes (107): EGR1, RHOXF1, CSRNP1, CCL28, OLFML2A, ACTR10, NIP7, MYO1C, P2RY12, KL, RECK, TPM2, IGFBP6, HAS3, PENK, AKR1B15, RPL32, TMEM220, RAPGEF3, SCARA5, USP40, ZBTB47, CLEC14A, MCM4, ATP2B4, GCLC, EVL, PDE2A, ECHS1, MT1X, CEBPA, OPN5, RXRA, SUCLG1, PC, SLC17A7, MYH11, HOXA2, ACKR3, OVCH1, MYCT1, SMOC1, SSPN, RGS2, RAB3GAP1, OR2A1, RABL6, PPP2R1B, RNF180, MTUS1, BRINP1, S1PR1, AFDN, HBEGF, USHBP1, DIXDC1, DACT2, SMIM10L2A, RBM28, RSRP1, MAB21L1, RIMKLB, LIMA1, RIC3, DST, LIMCH1, GLS, NATD1, ZBED3, SOBP, MVP, NTRK3, CTIF, MTO1, DUSP1, SELENOP, OR2A42, PAK3, CHIT1, ALX4, NOVA1, THBS4, ADRA2A, EHD2, HOXB7, UBTD1, SEMA6A, SLC2A3, TMEM43, TIA1, EMP1, GABRE, BOK, FGFBP1, OR51E1, KAT2B, HIC1, SLC22A17, HPSE2, GDF10, KIT, FLT4, FAM20C, CCNG1, APBA1, PCDH18, PADI4
Column: 41598_2018_29604_MOESM3_ESM.xlsx-Supplementary_Figure-Unnamed_10
Caption: Dataset2

Genes (51): DIPK1B, STAC2, ZNF749, ALKAL2, FOLR1, OLFM2, PTN, DES, SFRP1, RPS16, PLAC9, MGST2, DEFB1, PRSS12, FANCI, MT1F, CBLN4, DESI2, GPALPP1, ASCC1, EIF3K, RPL26, PTEN, CD63, CLDN8, CFAP61, EIF2S3B, ELOVL3, PHYKPL, DNMT1, UBE3B, MOGAT2, MCAM, LGALS1, COX5A, ZC3H13, FBXO16, JPH3, ARHGEF6, IL17RD, ALAD, FERMT2, RPLP2, OXTR, GABRP, FGF10, B3GALT4, BCAS1, CLCA4, SCN11A, TFCP2L1
Column: 41598_2018_29604_MOESM3_ESM.xlsx-Supplementary_Figure-Unnamed_11
Caption: Dataset2

Genes (195): RPS10, BPIFB2, F3, PCM1, NDUFA11, KLHL41, CYBRD1, C1QTNF2, ZZEF1, NAP1L5, ELAVL1, JUND, GPATCH3, SMG1, ALDH6A1, GHDC, ZNF208, EPB41L3, ZDHHC7, MEF2C, SLC35E4, KLF2, GPBP1, PYGB, SVBP, PDCD7, NAGPA, IDH3G, ZNF724, NKAP, ABHD14A, ABHD5, TRIM8, AIFM2, WBP1L, ZFP36L2, NR1D2, PROSER3, RPS6KA2, HTRA3, DSG1, NUDT15, UNC45A, SMG6, CPO, MATK, RPL9, SCRN2, CDHR3, C1GALT1C1L, KCTD12, EIF2B5, RAD23A, FAM156B, DGAT1, TUBG2, CCNL2, ITPR2, ZNF365, DSE, MGP, ZNF90, MAP4K1, CHP1, PLA2G2A, NACA2, STAT5B, TMOD2, ALPP, OR2A4, DPY19L2, C2CD2, ADAMTSL3, ADAMTS15, CIRSR, ARNT, CDH13, GTF2IRD2B, MAP6, DTX1, FIGN, TCF7L1, CPLX2, PIK3R1, PTGER4, DIS3L2, NEUROG2, CDC37L1, DCHS1, KCNJ5, CATIP, EML1, VSTM4, NUP188, HDAC6, AGFG1, ADIPOR2, FAM156A, SAP30L, MYLIP, RAB36, TAMALIN, PCSK5, CHL1, RPL30, TAMM41, FAM53C, RGS11, TRAPPC11, FAT4, HYDIN, CPQ, VWA8, ANO6, VPS39, MOCS1, BHLHE41, FAM110D, CCNC, PI3, PYGL, LARP7, ZC3H7B, CSNK2A3, PAPOLA, AASS, IGIP, SLTM, ARHGEF16, ZNF706, MTA1, GIMAP5, PAM, SLCO3A1, SCUBE1, NUMBL, HSPG2, NLRP1, MMP27, TAF8, LIN52, RPL37A, IZUMO1, EEF1A1, MICAL3, KLHL29, CLXN, TNFRSF10D, UTP6, SYNE3, PCDH11X, PCDH12, PRMT2, ARHGAP40, ADH5, CABLES1, SKI, CCDC85B, IL4R, DLL4, NOL10, SCN1A, SLC25A20, RTN4, PELI2, TMEM74B, SCPEP1, FGF7, DCUN1D3, AVEN, PTRHD1, PDE3A, NOP53, KRT15, KDR, RPS23, SDC2, COMMD4, ABCF2, HOXA5, ODF2L, LRRC37A2, ICOSLG, OR2A7, PICALM, ANXA3, NBR1, GPSM1, SAP18, CLK1, ANKRD20A1, ZEB2, NRG2, CDADC1, ESYT1
Column: 41598_2018_29604_MOESM3_ESM.xlsx-Supplementary_Figure-Unnamed_12
Caption: Dataset2

Genes (313): FDCSP, COX19, ESYT3, ZNF101, SIAE, GPR158, PROKR1, UQCRHL, SLC25A19, GBP5, FBXW4, ZNF350, WNT10B, CSN3, PLAAT1, RASSF4, BCL11A, CCDC50, SLC44A1, PLXNB1, CLEC18A, GPR153, LARP4B, YBX3, LIMS2, ADRB2, CDS2, CCDC152, F8, NKAIN3, SYTL2, NCKAP5L, ABTB1, POLR2F, GPR20, CCDC3, RUNX1T1, KCTD1, PLEKHM3, ZNF493, COL24A1, UVRAG, STX19, MKRN1, FMNL2, PPP2CB, EMILIN2, RAD21, NR1D1, ANKS6, ACAA2, PPFIBP1, LRRFIP2, GARNL3, CLEC18B, SSTR3, PPIL3, ZFAND5, RUNX1, TPRN, SPATA31A1, CD99, PCDHB11, ITSN1, STRADB, FREM1, CRTAP, CADM2, TTI2, ITFG2, DCTN3, TRAPPC13, BTC, KDM4C, HAND2, LGI1, DCAF17, RND2, SEC11A, MSH6, PAPPA2, ABCB5, DEAF1, DISC1, GRIN2C, RPRML, IGSF10, PMF1, ATR, SFXN5, TECR, PIK3R3, PDK2, USP6NL, NCBP2, AMY2B, TMEM140, PDE3B, ST18, LHCGR, AK3, HYAL2, SCAI, LETMD1, EFNA1, GDF5, FRMD6, SLC31A2, KALRN, CYP2A13, CLTCL1, TSPAN12, TERF1, ARHGAP10, LTC4S, ZBTB20, B3GALNT2, OMA1, EIPR1, ARHGEF25, LSM11, TRPV3, LHFPL3, TMEM179B, YWHAZ, ZNF280B, MAPKBP1, ACACB, NYAP1, ABCG4, TNXB, TFAP2D, CCDC138, PRDX6, P2RY14, PRSS23, IL2RA, TSLIG3B, DOCK5, TRIB2, AKR1C3, UTS2, PAQR7, EIF4ENIF1, VSIG10, CASZ1, PYGM, NUP107, TRABD2A, PATE2, MVD, ZNF483, PTPRS, KLF7, TMT1A, FANCE, TMEM243, NPAS2, SPATA31A6, ATIC, MSTN, FABP7, GARIN6, RPL6, CLIC2, LOXL4, MEX3C, MYBPC1, KARS1, PEMT, NLGN1, TMEM47, BANP, MTSS1, EXOC3, PPT1, PARVB, CALD1, PLA2G4A, MINDY3, FLYWCH1, MYO1A, PRDX3, IFT27, PBOV1, TRPM3, PHF24, ZNF133, MNS1, NKX1-2, SUN1, KCNE3, CIMAP1C, TTPA, ZNF117, HOOK2, TGIF1, CARD6, CBX3, ATG13, UNC80, REM1, HOGA1, ERICH1, SRRM4, RGSL1, METTL24, FSTL1, PPM1L, VTI1B, CTSC, MAP1LC3C, BAHCC1, PHOX2B, AFTPH, ZNF16, SYN3, INF2, LMCD1, PGA4, MYH1, SMC6, TMEM170B, POLE, LCE1B, MSL1, SLCO4A1, PKHD1, COX14, RDH10, EPAS1, LIMS1, SAV1, TUBA1C, TCN2, DNAJA1, TRIM69, LCA5L, CERCAM, EGFR, HECW1, ARHGEF15, PKHD1L1, DUSP15, ASPG, EIF2AK3, CCDC92, DCN, FLI1, RANBP17, COL13A1, FAM153A, OCIAD1, CECR2, CADM3, RELB, TBX5, GYS2, MFGE8, DAZAP1, PPM1B, RAB3GAP2, PECAM1, KMT2E, CALM1, SRCAP, CLASP1, DYNLT3, NRN1, NUP88, SLC32A1, MED16, CLN3, ATP11A, CABP5, EZH2, MYPN, DCDC1, TSPO, DHODH, MED15, MUC4, GDA, CNRIP1, HOPX, LIN28B, PGK2, FBLN2, NFS1, AMY1C, MLXIP, MOB2, PHF14, SOST, ZNF544, FZD5, PIN4, LYSMD2, CES1, CD38, CCDC69, MYH7, ZNF676, TMEM35A, GARIN2, NCOR1, MMP19, OGFRL1, FBXO17, NELFA, GRIN3A, ANAPC1, IRAG2
Column: 41598_2018_29604_MOESM3_ESM.xlsx-Supplementary_Figure-Unnamed_13
Caption: Dataset2

Genes (974): PRR5, GMIP, DGAT2, TIMP4, CITED2, TIE1, CLEC6A, BCAS1, MRC1, SASH1, GNAI1, IKBKE, GALNT6, CAT, MAGEE2, THBS1, MYL6, DEGS2, SIAH2, MAGED2, YY1, RAB3GAP1, IL1R2, CHD1, ASCC1, FKBP4, SCT, KCNB1, CXCR1, CTXN1, ZC3H13, ASPA, HSPA12A, PTGER3, PHLDB1, DRC4, AFDN, TUBA3D, MTARC1, TFAP2A, ATG16L1, H2AC6, BTNL9, HLA-E, TNS1, RAPGEF3, SPIRE2, LARP6, S1PR1, LIPE, SPPL2B, NDN, PARP3, SGK2, ACKR3, RASD1, MAPKAPK2, SKIL, KANK3, ME1, DESI2, CORO1C, CD96, TMEM106C, FMO2, NUP155, RMI1, NIP7, TRDN, SHE, SIDT1, SDR16C5, ARL4A, CXCL12, OR51E1, CDK4, ANTXR1, SMIM22, GFAP, GCLC, RAP1A, TRIB3, IRX6, EHD2, TSPAN1, SOBP, PBK, SGO2, ENSA, SPATA2, COX6C, KHDRBS1, COL6A6, LRRC46, EPPK1, ZNF28, SLC25A37, DNLZ, SARNP, RABIF, DLX2, H1-2, BANF1, CCDC43, CAMK2N1, MGST2, MMP10, GPRIN1, SFRP1, SLC16A6, USHBP1, SMIM1, SFRP2, AKR7A3, RAB31, CDCP1, CD1A, UQCRQ, G0S2, TMED3, EIF5, DNMT1, GDF10, ADAM12, RASA3, BMPER, COX5A, PPL, GXYLT2, CCN4, NDST2, LIMD2, ANGPTL2, DEFB1, ETFB, RORC, CD80, MMP12, CLPSL1, ALKAL2, HAUS8, SOWAHD, SLC33A2, DIAPH3, CYP4Z1, CAV1, NTRK3, EIF2S3B, BOK, OVCH1, COL3A1, CBLN4, HOXA2, IRS2, MATN3, SERPINE1, ABCC9, PCK1, OLFML2A, CACNA2D1, PDLIM7, ALDH2, LRP2, LAMC1, SMAD6, CDC6, ADH1C, S100P, MEOX2, EIF3K, ACTR10, IGSF22, CHEK1, HAMP, DHX36, TMEM220, PDK4, FZD4, CXCR2, H4C12, COL1A1, CAPN13, SOX5, SLC19A3, PRKAR2B, GPRC5C, CKAP2, PLAC9, SPR, TFF1, RPF2, E2F2, FOXN3, HPRT1, SAA2, ITIH5, ATP6V1G1, PARPBP, GPC3, GINS1, MMD, ZNF236, SEMA6A, CLCA4, CISH, SLITRK6, APOD, TMEM158, WNK2, POLR3K, HPCA, SKAP1, DDX11, HPSE2, RBMS3, TOR3A, FLT4, KCNK15, COX4I2, JPH3, PODNL1, NHERF1, CD36, COL4A2, RHOQ, GPR160, PRR15, DST, TLCD2, UBTD1, N4BP3, ELP2, FBLN5, SLC24A2, SH3BGRL2, TPM2, PBX1, TGFB3, GRM6, ROPN1B, ICA1, FERMT2, GALNT7, CRHBP, EVA1B, H4C11, PRR15L, CLEC14A, THRSP, MUC5B, THBS4, KIF18A, EMCN, UBXN10, TNMD, OAS1, KLF15, GINS2, NPIPA5, DENND1B, TPM3, EBF3, CST9L, GIMAP7, TRIOBP, SHISA6, NOD2, HLF, CST4, MVP, LBX2, DDX60L, SACK1C, HSPB2, ANXA9, KRT18, DNAJC1, TP53RK, ZNF875, PC, AKR1C2, CACNA1D, EGLN3, NR2F6, CPA3, ST14, ZNF385B, INPP5K, LYVE1, GPM6B, ALX4, PAK3, SCN11A, GDF15, ACVR1C, NMT2, AKAP12, EPHA8, ANOS1, USP2, ATOH8, MACROH2A2, CDS1, GSTP1, RFX1, EFNA3, KIFC1, CABIN1, PDE11A, LPAR4, ADRA2A, OAS2, ENAH, XRCC2, SLC40A1, RIC3, DMKN, PDK3, PTEN, CHRDL1, STAC2, HOXB7, SCX, GPLD1, GCNA, MOGAT2, TAOK2, FSIP1, AKR1C1, H2BC9, NECTIN4, ZBTB42, CNTNAP3B, DACT2, RNF157, TSPAN16, MAF, TSPAN3, IGFBP6, EMP1, CYP46A1, MROH1, SIX2, ERP27, HIC1, H2AC11, PALMD, LNPEP, ANXA1, CLIP4, ANO3, SIK2, RNF150, H2BC12L, GNAL, BST1, VGLL3, PADI4, RNASE4, STS, PPP1R3G, GPIHBP1, FABP4, COL1A2, VAV3, PHLDA2, GIMAP1, NATD1, ZNF106, TRIP6, MAML2, ANKRD30B, EDN1, MATN2, DIPK1B, FOXO4, SAR1A, TRIP13, CHIT1, ERV3-1, SHISA9, VIT, UBE3B, CTPS1, OLR1, LONRF1, AQP7, ITPRID2, H4C8, SMIM10, ZBTB16, CLEC3A, C4A, GPC4, RBM28, PPME1, SLC8A3, CLDN8, TLCD4, GNAZ, DLGAP1, CSRNP1, ITGA1, LRRC10B, OR2A42, TCEA3, VLDLR, ENPP5, H2BC5, HDAC1, PPP1R1A, CXCL13, KCNG4, CFD, EPCAM, PHYHIP, NPNT, CD34, CA2, ZNF749, RABL6, FCGR3B, TMEM43, AQP1, SOD3, ABCA6, NUP210, RXRA, FANCF, ABCD2, SYNPO2, NEK2, CLEC3B, CCR7, PPP2R1B, MCM4, DIXDC1, TESMIN, MSI2, GPRC5A, GK2, PGAP6, ERBB3, CD300LG, VKORC1L1, APCDD1, SLC16A12, GALNT16, OLFM2, CST6, CCL13, LYPD8, ECHS1, CXCL11, MRPS22, IDH2, PLIN1, GLP2R, SIPA1L3, AARD, DNAJC22, MXRA5, STMN1, SPINT1, PARD6B, SOWAHA, CCNB1, DUSP28, HS1BP3, KIF4B, SPECC1L, HOXC10, HNMT, CCL21, GNPTAB, MYCT1, CCNDBP1, SHROOM1, SPICE1, APBA1, CLEC5A, IL33, KLB, H4C14, AADAC, EVPL, DNAJC12, SLC44A5, PLEKHD1, FANCI, ECHDC2, VEGFD, MTURN, ZNF19, SCUBE3, MMP13, CSN2, P2RY12, PHYKPL, ANKRD22, DUSP1, COL8A1, EFEMP2, TSPAN6, RPS6KB1, ACSS3, BIK, TTC5, PECR, CAPS, SHISAL1, INSM1, GPALPP1, BLTP1, EVL, ATP1A4, PRDM14, TSC22D1, HBEGF, KIT, H3C6, SSPN, PPP1R3F, RHOXF1, KLHL30, POLR3E, SH3KBP1, TRARG1, KIF11, AOX1, VIM, VWA2, EGFLAM, WFDC9, ALAD, GALNT5, SQLE, PDE2A, NTNG1, KISS1R, MESP1, C3, CYP2B6, CA12, HOMEZ, SAPCD2, GPAM, MT1X, MT1F, SFN, ARHGEF6, ACADL, ANKRD40, CPA2, MAP6D1, SCARA5, GTF3C2, SEMA3G, GTSE1, SPTSSB, RASEF, ANGPTL1, ADAMTS16, ADTRP, CENPF, DOCK1, FOS, STAT6, COL11A1, FOXO1, SLC16A7, GATA3, CDT1, CLU, IQGAP3, EIF4EBP2, DIS3L2, PRKN, ATP2B4, AGR3, TWIST2, AGR2, CCDC126, SLC22A3, TPRG1, GPD1, RRP12, OLIG1, MTX1, SYCE3, CELSR2, LIFR, CDCA5, TMEM89, RNF223, PSMA1, CAPN8, LCA5L, LRP1B, RASL10B, TRAF2, MBOAT2, AKR1B15, VPS35, CACNG4, H2BC13, NOVA1, RNASEH2C, SLC22A15, PLAAT5, MYH11, PCDH18, TRPS1, PNPLA2, SUCLG1, TNFAIP6, TMEM132C, ANGPTL5, SMIM10L2A, ZG16B, POSTN, QKI, ALDH1A1, ZNF432, METRN, ASCL2, SPTBN1, IL2RB, NPTX2, NPIPA7, GLYAT, TYMS, CASZ1, TTBK2, MLLT11, PLAUR, H2AC19, PODXL2, ZNF552, TMEM37, CTSA, NOS1AP, KRT8, ILDR1, CCL28, SPINT2, GNG11, SBK1, RUMY3, EPB41L4B, UGT3A1, NDC80, SYNPO, SYNDIG1, LRRC26, LEP, RIMKLB, CEACAM6, CILP, MAL2, SYN2, ZBED3, UBE2S, GABRD, CTIF, INHBA, INPP4B, BMP2, CTTN, RCOR2, KIF4A, ADAMTS4, PREX2, DPT, SNCG, NARF, DEFB132, LDLRAD4, VWA1, VWF, ABRACL, PPP2R2C, SPATA24, FGFBP1, USP40, CAV2, TOP1MT, SGCG, CBX4, CST2, FAM89A, FBXO16, RET, KIF1B, AVPI1, RAB7B, ACKR4, RSRP1, H3C10, AMH, UBIAD1, UNC5A, EXOSC4, CXCL10, LPL, ENTREP2, MAB21L1, AP2A2, PABIR2, PTH2R, CD24, ETFA, TSPAN13, HCAR2, NEIL3, PNMA6A, TNFRSF11B, JUN, ALPK3, SHISA2, USP53, CBX7, ADCY5, TMTC1, CDO1, SYNE2, EBF2, NPR1, NKX3-1, EEPD1, ZBTB47, HRCT1, EPB41L5, MYO1C, KBTBD11, FCGR3A, CLMP, HOXC13, EPN3, OXTR, CKS2, F2RL1, PALM, DDR2, CDKN2C, MYO1D, BMP5, XG, HPS3, ASH1L, KLHL31, MISP, GJC2, CFB, MMP9, RPS16, SCD, BRINP1, LIMA1, LRR1, EPYC, PKP3, PFKFB4, MMP1, SLC22A17, ELOVL2, SLC14A2, NIPSNAP1, PRXL2A, SHB, PLXNA4, RPL26, HSD17B7, GPR143, SLC2A4, GLS, RPF1, LGALS2, DES, CD209, BAMBI, LGALS1, AMIGO3, TF, H2AC18, EFEMP1, INTS10, PRELP, AGMO, URAD, KL, CFAP61, ELOVL3, TSPAN7, NRDE2, EGFL7, ANGPT4, ADAMTS5, SLC12A7, MAMDC2, COL27A1, LMOD1, TMEM182, PTN, MTUS1, OR1L3, CEP55, SLC39A6, CD63, INMT, POP4, DEFB124, TRAPPC10, PTK7, RUMY4, ST8SIA6, TEX9, RAC2, EGR1, H3C7, B4GALT6, KAT2B, CCNG1, MMP24OS, OPN5, PITX1, TIA1, TFCP2L1, RPP30, RSPO3, PPP1R3E, TUBA3E, RPL32, RNF180, SYT13, HAS3, CYSRT1, PLIN2, CIB1, ADH1A, NIPSNAP3B, IER5L, ATP6AP1, GRHL2, FOLR1, SMOC1, CDH20, CCDC167, MUC1, ZIC1, PREX1, KCNA5, WNT7B, CD177, PENK, H2BC21, RPLP2, ENOSF1, CLDN1, OAS3, PDZD2, ROR1, FOXO6, OR2A1, H2BC14, B3GALT4, KLHDC4, TCEAL3, TXNIP, H2AC25, AP1G2, BUB1B, CAVIN1, BMP6, KCNJ8, GABRP, OXCT1, ECE2, SLC17A7, ITGA11, ADAMTS2, E2F1, DNAI1, CXCL9, KIF26B, JADE1, HPX, PFKFB3, NHLH2, RECK, AFF3, H2BC12, SF3B2, SMYD3, CST7, SIX4, UBE3C, MS4A7, CEBPA, RARA, SUFU, LRG1, EDN2, CD3G, FAM20C, FGF10, ESM1, STAB2, IBSP, TRMU, SELENOP, DNAH14, PPIL4, PTK6, RGS2, ID4, SAMHD1, IGF1, GRK3, ZNF124, TM4SF4, MTO1, LAMP5, HCAR3, H1-4, CCDC160, ASF1B, GSN, LUM, PLAAT2, KCNF1, SCG2, FRMD1, CAVIN2, UBA52, FOXA1, UGCG, NCALD, IL17RD, GBE1, DHRS3, UBALD1, UHRF2, RCC2, CCDC74B, PLA2G2C, MYL9, ADH1B, ECM2, XRCC5, NUCLEOLIN, TMX1, ZNF85, SLC2A3, PRSS12, CD2BP2, FOXJ1, LIMCH1, MCAM, LRRN4CL, VAMP2, AMMECR1, MCM2, SKA1, WIF1, CDC14B, LRRC15, STRN4, NMUR1, GABRE, PAQR3, LAMA4, CASQ2, CPED1
Column: 41598_2018_29604_MOESM2_ESM.xlsx-Table_S4-Unnamed_0
Caption: Dataset1

Genes (987): CDS1, F2RL1, CFAP61, NDST2, RASD1, TMEM132C, DEFB132, DDR2, AKR7A3, ZNF749, UBIAD1, LRRN4CL, GPC3, CEP55, EFEMP1, MYCT1, PDK3, CISH, CDC6, PFKFB3, CAVIN2, TTBK2, TNMD, UGT3A1, EIF4EBP2, WNT7B, NCALD, HRCT1, UBALD1, UGCG, RHOXF1, GPALPP1, NPIPA9, PTN, ATP6AP1, MMP10, OXCT1, OR2A42, CST6, LUM, ALAD, EMP1, CTTN, CYP2B6, IL2RB, ICA1, RXRA, PBK, PLXNA4, MMP24OS, ECHDC2, SCN11A, AMIGO3, CXCL13, PRELP, ZBTB42, ANTXR1, KRT8, NMUR1, EDN1, KLHDC4, PAQR3, CYP4Z1, KLF15, CST4, LARP6, ANGPTL2, IL33, SPTSSB, SUCLG1, ABCA6, NMT2, ADCY5, GDF10, IER5L, GJC2, PNMA6A, NARF, CKAP2, ALPK3, ANKRD30B, CAV2, ANGPTL1, LGALS1, PCK1, DNAI1, PREX2, GTSE1, CASZ1, ADAMTS16, LDLRAD4, GCLC, CAVIN1, INHBA, H3C6, DPT, PTGER3, CLIP4, RIMKLB, JPH3, DESI2, TFAP2A, CBX7, MYH11, ECM2, FZD4, THRSP, NPR1, MTURN, ELOVL2, ERBB3, ST8SIA6, TFF1, CLMP, SNCG, CBX4, PODNL1, EFNA3, HOXC13, TOP1MT, APBA1, SLC17A7, CLDN1, PTH2R, DNLZ, IBSP, VKORC1L1, KIT, TRIP13, FABP4, GSTP1, SACK1C, HCAR3, TSC22D1, THBS1, RUMY3, MTARC1, USP40, PLEKHD1, GPR143, FOXJ1, ETFB, VWA2, ZG16B, GABRP, TLCD2, FGFBP1, TGFB3, SPECC1L, CD1A, INSM1, SBK1, S1PR1, CFD, TMEM43, RNF223, KIFC1, RORC, DRC4, EPB41L5, PPP1R3G, CAPN13, ROR1, BRINP1, TRARG1, PARPBP, DIAPH3, EPPK1, CEBPA, NOS1AP, H4C12, ASPA, EVA1B, DGAT2, DOCK1, SPR, ALDH1A1, ARL4A, MXRA5, ASH1L, GLS, CILP, H2BC8, SLC44A5, NPNT, CLPSL1, CD3G, H3-7, OR2A1, ADAMTS5, ANGPT4, EFEMP2, ZIC1, SIAH2, GREP1, KCNK15, MS4A7, RAC2, LIMD2, RCOR2, BCAS1, YY1, MLLT11, KAT2B, KCNB1, AFF3, MACROH2A2, TMED3, PRXL2A, GALNT5, INPP4B, SHROOM1, PPP1R3E, CDT1, TMEM182, GALNT6, LIMCH1, DEFB124, PRDM14, NPIPA7, IRS2, BMP2, CDCP1, SUFU, GNAZ, AKAP12, SMYD3, RAB31, RNASEH2C, XRCC5, PFKFB4, HPX, LRR1, EVPL, JUN, CD209, H2BC12, GFAP, EIF3K, COX4I2, KANK3, SPMIP5, TRAPPC10, MAL2, INPP5K, TSPAN6, PRKN, GBE1, ANKRD40, IL17RD, SCT, FOXO4, SOWAHD, RASL10B, CYSRT1, USP2, CCDC43, TSPAN3, TMTC1, SQLE, SHB, TMEM106C, PRR15L, CHRDL1, RPF1, CACNG4, BLTP1, INTS10, HSPA12A, GXYLT2, CAPS, LMOD1, ABCC9, NUP155, ADAMTS2, OAS2, CACNA2D1, HNMT, DIS3L2, CTXN1, PLIN2, N4BP3, MATN2, SDR16C5, HOXA2, CST7, TRIP6, THBS4, SASH1, CCN4, CCL28, FLT4, E2F1, RPP30, KIF26B, ENTREP2, TWIST2, QKI, ANOS1, SARNP, VAV3, GPLD1, ABRACL, ATP6V1G1, LRP2, CIB1, GPC4, COL1A2, ID4, EHD2, SLC16A12, BTNL9, CITED2, PHYHIP, OVCH1, CD300LG, RSRP1, SH3KBP1, SGK2, CELSR2, UQCRQ, CTSA, PTEN, RBMS3, TPRG1, BMPER, ZBTB47, COX5A, TUBA3D, MYL6, CCNB1, PRSS12, TIMP4, AQP1, PLAC9, UBA52, ALX4, CDK4, PGAP6, SOD3, MMP9, TF, H1-2, CCDC167, TFCP2L1, ITGA11, SMIM10L2A, RUMY4, PRR5, LIMA1, ADAM12, HPCA, DMKN, TRAF2, PC, CLEC14A, ERP27, HAS3, AQP7, NHERF1, MYO1C, MUC5B, LPAR4, GPR160, UNC5A, H2BC5, MAGEE2, RPS6KB1, RPS16, KCNA5, SH3BGRL2, H4C14, PSMA1, ENAH, MMP13, SIX4, FOXN3, ENPP5, USP53, GNPTAB, ACKR4, RSPO3, SMIM1, OAS1, GCNA, PLAUR, ZNF552, RAP1A, CCNG1, GPRC5A, SELENOP, KL, SLC25A37, CBLN4, DACT2, GNAL, ZBTB16, TAOK2, SEMA3G, IDH2, SGO2, C4A, UBTD1, BMP6, PPIL4, GPIHBP1, IGF1, HPSE2, DNAAF8, TMEM158, CCL13, ACADL, ZNF106, GTF3C2, SFRP1, SHISA6, AOX1, GDF15, TIE1, CD177, CPED1, CABIN1, C6orf163, SLC33A2, HCAR2, TCEAL3, ANKRD22, ANXA1, ADH1B, NEK2, MSI2, B4GALT6, DNMT1, SMAD6, EPCAM, PPL, ENOSF1, RBM28, SPATA2, USHBP1, HIC1, NIPSNAP1, PARD6B, RNF157, SIK2, TOR3A, MTX1, CACNA1D, GMIP, PRR15, TESMIN, PREX1, LIPE, PECR, AKR1B15, MAMDC2, PITX1, PAK3, GLP2R, TLCD4, VPS35, H3C7, PCDH18, C8orf34, GINS1, VWA1, SYNPO, ESM1, CHIT1, PARP3, SPTBN1, FCGR3A, CA12, IQGAP3, LAMP5, RMI1, E2F2, PPP1R1A, CSRNP1, GABRD, MMP12, H1-4, SLC2A4, GIMAP7, CXCL9, CAPN8, PDE2A, FMO2, MMD, MAGED2, TYMS, ZNF19, DHRS3, SARS1, BANF1, PENK, SLC22A15, IGSF22, OAS3, SHE, ADTRP, CYP46A1, NDN, H3C10, ERV3-1, DNAJC12, VEGFD, SGCG, CDH20, OR51E1, SIX2, AGR2, CXCR1, SAPCD2, OLFM2, AQP7B, PLAAT2, EDN2, MVP, AFDN, AMMECR1, NHLH2, RAPGEF3, KIF4B, TNFAIP6, TEX9, PPME1, CCR7, TSPAN16, BOK, CD96, CKS2, SCARA5, WFDC9, PPP2R1B, NIP7, SIPA1L3, RGS2, CAMK2N1, HOXB7, NUP210, COL8A1, ECE2, ANXA9, NOD2, TMEM37, CCDC74B, MRPS22, FBXO16, PRKAR2B, H2BC14, MAPKAPK2, FOLR1, VSIR, SOBP, MAP3K20, SLC16A7, SPINT1, RPL32, RNASE4, C2orf68, COX6C, CLEC3A, SPICE1, SFRP2, LIFR, ME1, CTIF, GNAI1, MYO1D, HS1BP3, ILDR1, LRRC15, ST14, PTK7, MCAM, GPD1, RARA, CCL21, NUCLEOLIN, SFN, AGR3, NR2F6, RECK, PDZD2, MATN3, POLR3K, SYCE3, ATG16L1, RABL6, SPIRE2, FAM89A, TNS1, SYNPO2, UBE2S, URAD, EGFL7, ELP2, IKBKE, RHOQ, NRDE2, SLC19A3, GALNT16, FERMT2, GK2, ABCD2, TSPAN1, DIXDC1, PPP2R2C, AP2A2, CDC14B, PTK6, TCEA3, SAA2, NECTIN4, MTO1, SLC12A7, MGST2, ECHS1, ACSS3, SLC8A3, POSTN, CFB, CEACAM6, MTUS1, H2BC12L, SLC22A17, TTC5, NATD1, H2AC11, JADE1, HSPB2, FOXO6, H2AC6, AKR1C2, STMN1, SLC24A2, VWF, ITIH5, EVL, PDK4, DES, SLC2A3, CXCL11, CD2BP2, OR1L3, ETFA, TPM2, KIF18A, EIF5, OLIG1, EGR1, TRDN, ATP1A4, SPPL2B, RET, TUBA3E, CCDC160, KBTBD11, TRPS1, SYN2, MT1X, CST9L, TM4SF4, ZNF236, MOGAT2, COL6A6, EPB41L4B, EIF2S3B, LNPEP, SCG2, AGMO, CPLANE1, SYT13, MESP1, SCX, LRP1B, MYL9, DLX2, KCNJ8, HAUS8, H2BC21, PALMD, ZNF28, TRIOBP, DNAJC1, ATOH8, LAMC1, VGLL3, STS, RIC3, LAMA4, FAM20C, SCUBE3, SOX5, NOVA1, CSN2, GPRC5C, NKX3-1, LONRF1, PDLIM7, SEMA6A, PABIR2, TPM3, EMCN, LRRC10B, PNPLA2, FCGR3B, DHX36, RPF2, SKIL, ASCC1, MCM2, SHISAL1, CD34, CLEC3B, EEPD1, GLYAT, MUC1, OLR1, ANGPTL5, IL1R2, CLEC6A, POLR3E, EPYC, XG, FGF10, SAR1A, AKAP19, POP4, DNAJC22, ANO3, LYVE1, DIPK1B, C3, RASA3, SYNDIG1, MEOX2, VIM, GRK3, KRT18, HBEGF, FRMD1, CNTNAP3B, BUB1B, SPINT2, SERPINE1, CLDN8, AADAC, DEGS2, COL1A1, ATP2B4, GATA3, CENPF, MROH1, ZNF432, HLF, EGFLAM, ROPN1B, H4C11, DST, SLITRK6, ALKAL2, SSPN, MAP6D1, NPIPB2, SLC16A6, STAC2, UBXN10, PDE11A, BST1, EBF3, CD80, WNK2, CCDC126, TIA1, GRHL2, CAV1, IRX6, VIT, CAT, METRN, RAB3GAP1, GIMAP1, LPL, LRG1, SHISA2, APOD, SKA1, KCNF1, HDAC1, NEIL3, AP1G2, SF3B2, GPAM, RNF150, ZNF875, NIPSNAP3B, TRIB3, RFX1, WIF1, UBE3B, KIF4A, BAMBI, DEPP1, P2RY12, CXCL10, ACKR3, ARHGEF6, ZNF385B, HLA-E, NTNG1, PBX1, PHYKPL, CCNDBP1, DUSP1, CTPS1, HOXC10, PODXL2, CDCA5, KIF11, MCM4, TMX1, TNFRSF11B, DEFB1, AKR1C1, CLEC5A, VLDLR, ACTR10, EXOSC4, FANCF, AVPI1, DUSP28, MAML2, RABIF, STAT6, EPN3, RASEF, AARD, SLC14A2, CXCR2, EPHA8, COL11A1, SHISA9, C6orf141, H4C8, SOWAHA, CXCL12, CLCA4, TP53RK, BMP5, TMEM89, MISP, NPTX2, CD63, LBX2, SLC22A3, ZNF124, XRCC2, GPM6B, HAMP, HSD17B7, PLAAT5, LCA5L, ACVR1C, GRM6, CD24, COL3A1, CDKN2C, ADRA2A, FOXO1, CA2, PLIN1, FOS, SLC39A6, ALDH2, SMIM10, ASF1B, IGFBP6, ITGA1, CST2, OLFML2A, ASCL2, NDC80, CPA3, DDX11, VAMP2, FANCI, KISS1R, LRRC26, BIK, SMIM22, PADI4, HPRT1, UBE3C, MBOAT2, SIDT1, MRC1, ADH1A, GNG11, COL27A1, GALNT7, CHD1, MAF, OXTR, EBF2, KIF1B, ADAMTS4, FKBP4, CASQ2, MT1F, DNAH14, KLHL30, NTRK3, ITPRID2, CHEK1, ZC3H13, ZBED3, SYNE2, LEP, FSIP1, CRHBP, LRRC46, S100P, GINS2, LGALS2, FOXA1, SCD, SKAP1, CPA2, FBLN5, CD36, H2BC13, GSN, MAB21L1, CLU, OPN5, PKP3, ELOVL3, COL4A2, RPL26, LYPD8, B3GALT4, TXNIP, TSPAN13, H2AC25, APCDD1, GPRIN1, CORO1C, STRN4, DENND1B, TMEM220, PALM, ADH1C, ZNF85, RCC2, KLB, SPATA24, NPIPA5, HPS3, GABRE, KCNG4, RPLP2, H2BC9, CDO1, TSPAN7, STAB2, DLGAP1, INMT, DDX60L, KHDRBS1, KLHL31, TRMU, SMOC1, AMH, EGLN3, RRP12, MMP1, PHLDB1, RAB7B, ENSA, RNF180, UHRF2, PHLDA2, G0S2, SLC40A1, SAMHD1
Column: 41598_2018_29604_MOESM2_ESM.xlsx-Table_S4-Unnamed_1
Caption: Dataset1

Genes (1033): SYN2, GIMAP5, USP18, H2BC9, RPL32, RAP1A, PPP1R3E, NMUR1, PC, LRRC10B, BUB1, PLAUR, TBL3, SEMA6A, BMP2, LCN12, GPSM1, NOD2, TCF7L1, NRG2, ALX4, SAP18, NDUFA11, SCARA5, ENAM, HSPA12A, FANCC, MYCT1, EPB41L3, CXCL9, UGT3A1, GHDC, EIF5, RPL30, SKI, TRARG1, BST1, TMEM37, ARL4A, ALDH2, PCSK1, ANOS1, GRK3, TBC1D31, LARP7, UTP6, DUSP1, ANKRD22, FOXO6, PRKN, SAA2, OXSR1, INSR, ACVR1C, LYPD1, GIMAP7, ALPK3, TRIM8, COL27A1, TNMD, RORC, SLTM, NOL10, XRCC2, CLEC14A, OAS1, SQLE, GDF15, EFCAB3, PLXNA4, EFCAB13, ITIH5, EBF3, SLC4A8, RABIF, FLT4, CLU, MATN3, OR1L3, SLC24A2, GINS1, NIPSNAP3B, SLC33A2, MAP6D1, SLC2A13, CNGB1, CCL28, PLA2G2A, MMP10, PPP1R14A, ACKR4, ABCD2, PAK3, INMT, SGSM3, MAL2, RNF180, RIPK2, LPL, CATIP, AQP7, CCDC167, CHP1, GLYAT, SLC14A2, CCDC126, EHD2, H2AC20, LRP8, RUNDC3A, GPAM, PAPPA2, FGF7, ABHD5, VWA1, TCEA3, ZNF208, ADH1C, LIMD1, ADAMTS4, NOP53, LYPD8, CBX4, TAMALIN, GTF3C2, ADAMTSL3, SYNPO2, COA4, C1GALT1C1L, S1PR1, MTUS1, GPD1, FCGR3B, NAP1L5, NBR1, VWA3B, GLRX3, TLCD2, CXCL12, SDC2, ZZEF1, EIF3C, CTTN, MOGAT2, TMEM74B, DIS3L2, CLMP, RGS11, MTO1, VEGFD, RAPGEF3, YY1, RDH5, TMEM106C, SRPK3, NCALD, AKR1B15, TMOD2, DZIP1, ESM1, POSTN, ATF5, SCN1A, SACK1C, CXCL13, LBX2, IL4R, FHAD1, ZNF19, MNAT1, ATG16L1, PCDH11X, ETFB, AGMAT, MIS18A, PCK1, H4C5, ANGPT4, NKAP, CDH13, SCRN2, PPL, UBIAD1, CBX7, RXRA, SMYD3, THRSP, SLC25A20, CD3G, CCNG1, HNMT, MAP4K1, CST4, SOX5, IGIP, TNFRSF11B, LEP, SLC16A7, SHISAL1, PALMD, MGP, ECE2, CTPS1, ESYT1, F3, H4C12, SLC12A7, DPT, LINGO4, NIP7, EGLN3, HPSE2, H4C8, ZC3H7B, SLC8A3, TMX1, TCEAL3, HOXC11, PHF20L1, TYRP1, EMP1, BRIP1, HOXC10, RUMY3, ALDH6A1, PPP1R1A, ST14, NPNT, CHIT1, MYO19, WFDC9, VKORC1L1, CA12, EPS8, APLN, ZNF90, MLLT11, NHLH2, CCNB1, ARHGEF16, JUND, OTULIN, TRDN, NDN, BIK, TAF8, CST7, UBA52, PPARG, PRR5, BOK, GDF10, KCTD12, PRKAR2B, NDUFB2, EPN3, PREX2, TYMS, TARBP1, PITPNM3, IDH2, PAQR3, GIMAP1, PAM, ALAD, RARA, RHOXF1, CD177, CNOT9, OXCT1, MPP1, RPF2, H2AC25, ROBO2, SPICE1, RHBDL2, PFKFB3, SLC25A37, GNAI1, CLEC18B, SLC2A3, CRHBP, NRN1, SEC14L1, NUP155, ROR1, RTL1, DUSP28, RAD51B, PARPBP, HIC1, FASTKD5, MOCS1, NDC80, MPRIP, DSE, H3C6, KIF4B, TIA1, NUP188, EPPK1, HMGB1, SLC17A7, TCEAL5, ZNF695, HPS3, KRT18, TSPAN7, ZNF581, RAD23A, HS1BP3, NRDE2, SSPN, AASS, H3C15, ABCF2, MESP1, WNT7B, ANO6, ANKRD20A1, TUBG2, RBMS3, ECHDC2, VGLL3, KIT, HEYL, DSG1, CDK4, KLHL41, PID1, USP2, MMP8, TMEM242, CST2, U2AF2, CLPSL1, NTRK3, NACA2, GPLD1, LRR1, MISP, MAML2, SUGP2, ADAMTS2, KDR, KIF26B, GJC2, PTTG2, MMP9, CPA2, MMP27, DACT2, LRRN4CL, TPM3, AGMO, SLC35A5, H2AC18, EBF2, RCC2, GRHL2, TRMU, IKBKE, PADI4, CEP55, OVCH1, C1QTNF2, PTGER3, DAP, RMI2, ADH1A, NAV1, ACKR3, N4BP3, MAMDC2, NPTX2, MMD, DLL4, ACADL, ADCY5, NUDT16L1, TSPAN6, RCOR2, EPHX4, KIF4A, SLC27A4, KRT15, GPBP1, TSPAN3, CTXN1, PSMA1, PECR, DGAT2, APBA1, CDKN2C, UBE2S, LIPE, ARSD, FAM156A, CASZ1, MVP, MATN2, FOXO1, KIF11, MYO1C, CYP24A1, HBEGF, KDM4C, PDK3, TIMP4, SNRPB, CABIN1, PADI3, MYL6, H2BC5, NUCLEOLIN, DEFB132, DNAH5, CPQ, PLAC1, GPRIN1, H3C7, H3C14, SLC44A5, AKAP12, OR51E1, LRRC56, THBS4, GINS2, IGF1, PYGB, KIF18A, UHRF2, FAM53C, SPTBN1, METTL13, ZNF106, ARNT, PLPP7, NOVA1, CSRNP1, DLC1, HAS3, CD24, IGSF22, KCNB1, WNK2, ATP1B4, EDN2, AVPI1, PLIN2, NR3C1, EEF1A1, HOXC13, HCAR3, PLIN1, GRIA2, DEFB124, SHISA8, CXCR1, SKA1, CKS2, AMH, COL11A1, MATK, H2AC19, SAP30L, SMIM10, E2F1, PLXNA3, NAGPA, EIF2B5, SPTSSB, CYBRD1, NUMBL, TXNIP, CABLES1, LAMA4, AGFG1, HELLS, EXOSC4, COL6A6, HOXB7, STAT5B, OR2A4, AADAC, PPP1R3F, ZG16B, NEK2, ANO3, H3C10, BUB1B, ANXA3, PHLDB1, LOXL2, CFD, COL4A1, GPR143, BMPER, SPATA2, CST6, OR2A42, OR2A7, UBTD1, ABHD14A, ANXA1, TIE1, KLF2, IQGAP3, H1-10, TIMM17A, ANGPTL2, CDO1, ARK2C, CCDC85B, PCDH12, RPL18A, TPM2, SHISA2, MTA1, EIF4EBP2, STRN4, ETFA, MICAL3, HOXA5, SOWAHD, DHRS3, PTK7, CLIP4, CDC14B, USP17L7, BAIAP2, MYBL1, SREK1, DCHS1, SOX11, IBSP, ABRACL, ZNF551, CLEC3B, TAMM41, ME1, MRC1, OLFML2A, CCDC88A, TOR3A, SOWAHA, PTGER4, TMED3, IZUMO1, KHDRBS1, G0S2, MYL9, NUP210, COL1A1, OPN5, CDK2AP1, ADH5, PKP4, GRM6, VWF, ATP5IF1, RECK, JADE1, SF3B2, EFEMP1, HOMEZ, INHBA, RAB3GAP1, CD36, ATP6AP1, BTNL9, OLR1, VSTM4, FABP4, TPRN, MT1X, PAPOLA, UBE2T, FANCA, PITX1, HPN, CD34, SLC35E4, ADH1B, ATG101, KANK3, ADAMTS5, ID4, RUMY4, PENK, OAS3, EPB41L5, ZDHHC7, WBP1L, VWA8, SLC22A17, RNF150, PGAP6, INTS10, NDST2, ZNF706, RGS2, LIMA1, H1-2, SLC44A1, QKI, TRAIP, GRK2, TRAPPC11, SLC22A3, COL4A2, KLB, CPO, ITGA7, NEUROG2, KLHL31, CORO1C, BMP5, NATD1, RAB33A, SUFU, SHE, C2CD2, FGFBP1, GTF2IRD2B, UNC45A, RPL37A, RNASE4, KCNJ5, LNPEP, COL1A2, LRRC46, EEPD1, CAV1, GPR160, SOBP, EXOC3, IRS2, NOS1AP, HSPA6, TRIB3, GATA3, SMOC1, PPP2R1B, LHX4, GCNA, ITGB3BP, SMIM10L2A, KBTBD11, DIAPH3, CIB1, APOD, CAV2, PDE11A, RFX5, BANF1, DDX60L, IGFBP6, GFAP, CAPS, TRIOBP, B4GALT6, CHRDL1, LAMP5, ECHS1, SKIL, EFNA3, SYNPO, PRMT2, SELENOP, RTN4, GPR158, GPM6B, SPIRE2, MAB21L1, BHLHE41, MEF2C, HRCT1, PIK3R1, NR1D2, RAB36, TESMIN, LAMC1, KAT2B, MROH1, ARHGAP40, FOXO4, IDH3G, ACP5, FBLN5, AFDN, KLHL29, CPLX2, CCL21, DNAJB5, CECR2, CDH20, COPG1, FMO2, LRP2, MMP1, ZNF85, PFKFB4, PCDH18, E2F2, CEBPA, BOP1, TTBK2, H2AC11, ENSA, ABCA6, TSC22D1, LIMCH1, MYCN, OAS2, TNFRSF10D, GNPTAB, ALPP, SIX4, PTRHD1, SEMA3G, LDLRAD4, USP40, LIMD2, PCNX2, SLC45A3, CCNC, INTS1, EML1, S100A7A, ELAVL1, KIFC1, PCM1, NUAK2, LRRC37A2, LMOD1, KCNG4, ATP2B4, CASQ2, PHTF1, GSN, H2BC21, SCUBE1, RAB7B, STS, MCM4, CLK1, H4C11, SPATA17, EPB41L4B, IL33, CAVIN1, IER5L, TMEM43, TRANK1, EIPR1, GNAL, CXCL10, MMP19, SFN, RPP30, SLC2A4, BPIFB2, FAM156B, H4C14, HOXA2, GTSE1, ARHGAP25, EMCN, FAM3B, PDE2A, RABL6, TNS1, HLF, FANCF, EVL, NEIL3, CNTNAP3B, SNCG, SYNE3, CTIF, ZFP36L2, F13A1, DIXDC1, PRELID2, ERBB2, TMEM220, CTSA, SGO1, EIF4EBP1, EPYC, VIT, AMIGO3, NR2F6, RBM28, TMEM132C, ASH1L, SMG1, URAD, CAT, P2RY12, INPP5K, CHL1, OR2B6, FAM20C, RPS6KA2, CIRSR, MEOX2, MYH11, ZNF28, CCN4, AVEN, LARP6, GPATCH3, CD300LG, MMS22L, ZBED3, LIN52, RIMKLB, TIGD2, SCD, OLIG1, CEP112, ACTR10, VLDLR, COX4I2, ZNF724, CSNK2A3, RPL9, CD96, GPIHBP1, CFLAR, RAB29, DEGS2, CXCR2, SOD3, FAM110D, HSPB2, ATG3, HSPG2, BMP6, MTX1, FOXJ1, TLCD4, ARFIP2, SMAD6, TRAF2, EGFLAM, PDE3A, ZBTB42, SHISA6, ST8SIA6, VPS39, DNAJC5B, ADRA2A, GABRD, PPIL4, PDLIM7, VPS35, SMG6, NPR1, SFRP2, RIC3, CLXN, CDHR3, SVBP, MCM2, FIGN, ODF2L, DST, TM4SF4, PTH2R, RTKN2, CDT1, KL, SCPEP1, H2AC6, PARD6B, CEACAM6, WIF1, CPED1, METRN, GYG2, LPAR4, FZD4, SYNDIG1, PHYHIP, OR2B2, USP48, ARHGEF15, ZNF365, PROSER3, SLC32A1, MTARC1, ZBTB47, SGCG, MMP24OS, ENAH, AIFM2, GBE1, EGR1, ZNF124, NMT2, FCGR3A, PELI2, PDK4, PICALM, HTRA3, SYT13, GNAZ, FGFBP2, ZNF236, HYDIN, MMP12, TRIP13, TMEM182, KLHDC4, MAP6, DDX46, H2BC26, APCDD1, CDCA5, TSPAN13, KCNK15, ERI1, ANXA2, SAPCD2, TWIST2, SPINK8, DMGDH, SLC19A3, ZEB2, GAS2L3, ASPA, CYP4Z1, TACC1, GRIFIN, DTX1, SRD5A2, JUN, NUDT15, KLF15, ITPR2, FAT4, CAVIN2, SIN3B, SS18, MMP13, KISS1R, LRRC15, USHBP1, SIK2, P4HTM, CDC37L1, DGAT1, PBK, CLDN1, ADAMTS15, ANGPTL1, RASSF7, LGALS2, DDR2, CDADC1, PYGL, NCBP2AS2, RPS23, ANTXR1, FANCG, SP110, RNASE2, SUCLG1, PKP3, ECM2, ICOSLG, ACSS3, GCLC, VPS33A, PTK6, DCUN1D3, CA4, MRPL17, SLCO3A1, HCAR2, PI3, PBX1, KCNF1, CCDC87, UGCG, MEX3A, ZIC1, HERC3, SBK1, HDAC6, BRINP1, ANGPTL5, RNF103, MYLIP, SPRR2F, TM9SF4, CENPF, COMMD4, GABRE, CDC6, ANXA9, RPS10, NSF, CCNL2, PDCD7, CKAP2, RSRP1, SIPA1L3, NPHP1, ASCL2, GLS, HAUS8, OR2A1, FRMD1, TMTC1, CCNDBP1, H1-4, DNAH14, ADAM12, CD209, C3, ADIPOR2, ASF1B, MKRN1, DPY19L2, NLRP1, SGO2, POP4, BRCA2, PCSK5
Column: 41598_2018_29604_MOESM2_ESM.xlsx-Table_S5-Unnamed_0
Caption: Dataset1

Paper: PMC6079003 (part 2 of 3)
